Source: Rummagene, which extracts columns of genes from supplementary tables. Genes are given as human symbols even where the study used another organism, and not in the table's order.

Genes (383): AAK1 ABCA1 ABCG4 ACER2 ACSL4 ADAM12 AFG1L AFG3L2 ANKFY1 ANKRD28 ANKRD52 ANKRD9 ANO5 AP3S2 ARHGAP1 ARHGAP12 ARHGAP26 ARHGEF3 ARL4C ARV1 ASB3 ATAD2 ATG16L1 ATG7 ATP11C ATXN1L BAHD1 BAMBI BICD2 BMPR2 BRMS1L BTBD10 C1QB CADPS CAMK1D CAMK2N1 CAMK4 CAMSAP2 CASP12 CCDC137 CCNG1 CCNG2 CCNT2 CD36 CD69 CDC37L1 CDK2 CDKN1A CELSR2 CEP120 CEP76 CEP97 CFL2 CHAF1A CHD9 CHMP4C CHRNA1 CHRNA2 CLCN7 CLEC1A CLIP4 CLOCK CMPK1 COL17A1 COL19A1 COL4A2 COL4A3 COL4A4 COLEC10 CRCT1 CREB1 CRK CROT CTDSPL2 CYYR1 DAGLB DCAF8 DCTN4 DCUN1D3 DDHD1 DDX5 DERL2 DGKE DGKQ DIP2A DMTF1 DNAJA4 DNAJC18 DNASE1L3 DOCK4 DPYSL5 DUSP2 DYNC1LI2 DYNC2I1 DYRK4 E2F1 E2F5 EEA1 EGFR EGLN3 EIF2AK2 EIF4G2 EIF5A2 ELK3 ENPP5 EPAS1 EPHA4 EPHA5 EPHA7 EPPIN ERCC6 EREG EZH1 F2RL2 F3 FBXO25 FBXO28 FBXO39 FGD4 FGD5 FMN1 FMNL3 FNDC1 FNDC3B FOXB1 FRMD6 FURIN FUT9 FYCO1 G6PC1 GAB1 GABBR2 GBF1 GDA GNPNAT1 GOLGA1 GOLGA2 GOLM2 GOSR1 GPR157 GTF2H2 HAS2 HBP1 HELB HIF1A HIGD1A HLF HMBOX1 HMGB3 HS3ST5 ICOS IKBKB IL25 IL6R IL6ST INTS6 IQSEC2 IRAK2 IRAK4 IRF9 ISOC1 ITFG1 ITGB8 JAK1 JAZF1 KAT2B KCNJ10 KIF26B KLF10 KLF12 KLF9 KLHL20 KLHL23 KLHL28 KMT2A KMT2B LAPTM4A LHX8 LHX9 LILRB3 LIMA1 LIMK1 LMAN2 LRCH1 MAGI3 MAOA MAP3K12 MAP3K14 MAP3K2 MAP3K5 MAP3K8 MAP6D1 MAPK14 MAPRE1 MAPRE3 MARCHF8 MASTL MAT2B METAP1 MFAP3L MGA MIDN MKNK2 MTERF4 MTM1 MTPN MYCN MYNN MYO1D NAA30 NABP1 NAGK NANOS1 NAPEPLD NCOA3 NEDD4L NETO2 NEUROG2 NHLRC1 NKAPL NKIRAS1 NKX3-1 NOL4 NPAS3 NPAT NPLOC4 NRBP1 NXPH2 OCRL OGFRL1 OLR1 OXR1 P2RX4 PAFAH1B2 PAK5 PBX3 PCDH7 PCDHA10 PDE3B PDIA6 PIP4K2C PLAGL2 PLEKHA3 PNPLA1 POLQ POLR3G PPARA PPP1R21 PPP1R3B PPP2R1B PPP3R1 PPP6C PRR15 PRR16 PSMF1 PTEN PTPN4 PXK RAB10 RAB22A RAB8B RABGAP1 RASD1 RASL11B RASSF2 RB1 RB1CC1 RBBP7 RBL2 RCAN3 REPS2 RGL1 RGMA RGMB RHBDD1 RHOV RNF128 RNF152 RNF6 RO60 RPS6KA5 RRAGD RRM2 RS1 RSBN1 SAR1B SASH1 SCAMP5 SCN1A SEMA4B SEMA5A SEMA7A SERP1 SERTAD2 SF3B1 SGMS1 SGSM1 SH3BP2 SLC16A12 SLC17A8 SLC18A2 SLC19A2 SLC22A23 SLC24A2 SLC25A36 SLC2A4 SLC30A10 SLC35G1 SLC40A1 SLC41A1 SLC49A4 SLC5A10 SLC5A7 SLC67A2 SMAD7 SMC2 SMOC1 SMOC2 SNX16 SNX8 SOBP SOCS7 SORL1 SPOPL ST6GALNAC3 STAT3 STK11 STX6 SULF1 SYAP1 TANC1 TBC1D8B TBCEL TBXAS1 TES TGFBR2 THAP2 TIAM2 TIMP2 TMCC3 TMED8 TMEM123 TMEM168 TMEM65 TMUB2 TNFAIP1 TNFRSF21 TOPORS TRAF4 TRIM3 TRIP10 TRPV6 TSG101 TSHZ3 TSR1 TTC9 TUSC2 TXNIP UBE2Q2 UBE3C UBXN2B UEVLD UFD1 UGDH ULK1 UNK USP3 USP46 VLDLR VSX1 WASF1 WEE1 WFS1 XRCC4 XRN1 XTBD1 YPEL2 YTHDF3 ZFP91 ZFPM2 ZFYVE26 ZNF148 ZNFX1
Column: pone.0046799.s002.xlsx-miR-17-miR-17_Targets
Caption: perform GSEA (manip745.grp, manip745.chip and manip745.gct) are provided as supplementary data (Data S1 and **S2**)  GSEA analyses. Lists of predicted miRNA targets were established from the miRWalk database (http://www.umm.uni-heidelberg.de/apps/zmf/mirwalk/) by compiling all mouse transcripts with 3′UTR harboring putative target sequences predicted by the three different algorithms miRanda, miRDB and miRWalk with a p value<0.05. Predicted target gene lists were then used to perform gene set enrichment analyses using the GSEA software v2.0 (http://www.broadinstitute.org/gsea/index.jsp/) after uploading the above three microarray data files and performing two successive comparisons (−H−D vs +H+D and −H−D vs +H−D). Gene list results are given on separate sheets for each miRNA in file Data S2 (“Gene Lists GSEA.xlsx”): Column 1: predicted target gene list used for GSEA; Column 2: subset list of predicted target genes present on microaarray; Column 3: leading edge subset of genes that were found to be either up or downregulated by comparing −H−D vs +H+D (normalized p value indicated on the top of the column); Column 4: leading edge subset gene list that were found to be either up or downregulated by comparing −H−D vs +H+D (normalized p value indicated on the top of the column); Column 5: intersection between leading edge gene lists in columns 3 and 4. Lists of leading edge common targets for miR-17 and miR-20 (intersection of the four gene lists in columns 3 and 4 on sheets miR-17 and miR-20), miR-19a and miR19b (intersection of the four gene lists in columns 3 and 4 on sheets miR-19a and miR-19b) as well as for miR-451 (intersection of gene lists in columns 3 and 4 in sheet miR-451) that have been used to generate the histograms presented in Figure 3B, C and D are given in sheet named «Gene list profile».(XLSX)  Click here for additional data file

Genes (173): ABCA1 ABCG4 ACSL4 ANKFY1 ANKRD28 AP3S2 ARHGAP1 ARHGAP12 ARHGEF3 ASB3 ATAD2 ATP11C ATXN1L BAMBI BICD2 BRMS1L C1QB CAMK1D CAMK4 CASP12 CCNG1 CCNG2 CCNT2 CD36 CD69 CDK2 CDKN1A CELSR2 CFL2 CHAF1A CHRNA1 CLOCK COL17A1 COL19A1 COL4A2 CRK CROT DCTN4 DDX5 DGKE DMTF1 DNAJA4 DNASE1L3 DOCK4 DUSP2 E2F1 E2F5 EEA1 EIF4G2 EIF5A2 ELK3 ENPP5 EPAS1 EZH1 F3 FBXO25 FMNL3 FURIN GAB1 GDA GNPNAT1 GOLGA1 GOLGA2 GOSR1 GTF2H2 HAS2 HBP1 HELB HIF1A HMGB3 ICOS IKBKB IL6ST IRAK2 JAK1 LAPTM4A LHX8 LIMK1 LMAN2 MAOA MAP3K12 MAP3K14 MAP3K5 MAP3K8 MAPK14 MAPRE1 MAPRE3 MASTL MAT2B METAP1 MGA MIDN MKNK2 MTPN MYNN MYO1D NANOS1 NCOA3 NEDD4L NETO2 NEUROG2 NKIRAS1 NOL4 OGFRL1 OXR1 P2RX4 PAFAH1B2 PBX3 PCDH7 PLAGL2 PLEKHA3 POLR3G PPARA PPP1R3B PPP3R1 PPP6C PTEN PTPN4 RAB22A RABGAP1 RASD1 RASL11B RASSF2 RB1CC1 RBBP7 RBL2 RGMB RHOV RNF128 RPS6KA5 RRAGD RRM2 SEMA5A SEMA7A SERTAD2 SF3B1 SGSM1 SLC18A2 SLC2A4 SLC40A1 SLC49A4 SMAD7 SMOC1 SMOC2 SOCS7 SORL1 STAT3 STK11 SYAP1 TBXAS1 TES TGFBR2 TIAM2 TIMP2 TNFAIP1 TNFRSF21 TOPORS TRAF4 TSG101 TUSC2 TXNIP UBE3C UFD1 ULK1 USP3 VLDLR WEE1 XRCC4 XRN1 YPEL2 YTHDF3 ZFP91 ZNF148
Column: pone.0046799.s002.xlsx-miR-17-Unnamed_1

Genes (37): ABCG4 ACSL4 BRMS1L CASP12 CCNT2 CD36 DNAJA4 DUSP2 E2F5 EEA1 EIF5A2 ELK3 ENPP5 EZH1 FBXO25 GOLGA1 GOSR1 HBP1 IKBKB JAK1 MKNK2 NEDD4L P2RX4 RASL11B RPS6KA5 SLC18A2 SLC2A4 SLC40A1 SMAD7 SMOC2 SYAP1 TUSC2 TXNIP ULK1 XRCC4 XRN1 YPEL2
Column: pone.0046799.s002.xlsx-miR-17-Unnamed_2

Genes (42): ABCG4 ACSL4 CAMK1D CCNG2 CDK2 DNAJA4 DUSP2 E2F5 EEA1 EIF4G2 EIF5A2 ELK3 ENPP5 EZH1 FBXO25 HBP1 IKBKB IL6ST MAP3K12 MAP3K5 MIDN MKNK2 OGFRL1 P2RX4 PPP6C RAB22A RASL11B RPS6KA5 SEMA5A SEMA7A SLC2A4 SLC49A4 SMAD7 SMOC2 SYAP1 TRAF4 TUSC2 TXNIP USP3 XRCC4 YPEL2 ZFP91
Column: pone.0046799.s002.xlsx-miR-17-Unnamed_3

Genes (25): ABCG4 ACSL4 DNAJA4 DUSP2 E2F5 EEA1 EIF5A2 ELK3 ENPP5 EZH1 FBXO25 HBP1 IKBKB MKNK2 P2RX4 RASL11B RPS6KA5 SLC2A4 SMAD7 SMOC2 SYAP1 TUSC2 TXNIP XRCC4 YPEL2
Column: pone.0046799.s002.xlsx-miR-17-Unnamed_4

Genes (377): AAK1 ABCA1 ACER2 ACSL4 ADAM12 AFG1L AFG3L2 ANKRD28 ANKRD52 ANKRD9 ANO5 AP3S2 ARHGAP1 ARHGAP12 ARHGAP26 ARHGEF10 ARHGEF18 ARHGEF3 ARL4C ARV1 ASB3 ATAD2 ATG16L1 ATG7 ATP11C ATXN1L BAHD1 BAMBI BICD2 BMPR2 BRMS1L BTBD10 C1QB CADPS CAMK2N1 CAMK4 CAMSAP2 CASP12 CAST CCNG1 CCNG2 CCNT2 CD36 CD69 CDC37L1 CDK2 CDKN1A CEACAM20 CEP120 CEP76 CEP97 CFL2 CHAF1A CHMP4C CHRNA1 CHRNA2 CLCN7 CLEC1A CLIP4 CLOCK CMPK1 CNOT4 COL19A1 COL4A2 COL4A3 COL4A4 COLEC10 CRCT1 CREB1 CRK CROT CSTF2T CTDSPL2 CYYR1 DAGLB DCAF8 DCTN4 DCUN1D3 DDHD1 DDX5 DERL2 DGKE DGKQ DIP2A DMTF1 DNAJA4 DNAJC18 DOCK4 DPYSL5 DUSP2 DYNC1LI2 DYRK4 E2F1 E2F5 EEA1 EGLN3 EIF2AK2 EIF4G2 EIF5A2 ELAC1 ELK3 ENPP5 EPAS1 EPHA4 EPHA5 EPHA7 EPPIN ERCC6 EREG EZH1 F2RL2 F3 FBXO25 FBXO39 FGD4 FGFR1OP2 FMN1 FMNL3 FNDC1 FNDC3B FOXB1 FRMD6 FRMPD4 FRS2 FURIN FYCO1 G6PC1 GAB1 GABBR2 GAD2 GDA GHSR GNPNAT1 GOSR1 GPR157 GRIA2 GTF2H2 HAS2 HBP1 HELB HIF1A HLF HMGB3 HS3ST5 ICOS IKBKB IL25 IL6R IL6ST INTS6 IQSEC2 IRAK4 IRF9 ISOC1 ITFG1 ITGB8 JAK1 JAZF1 JPT1 KAT2B KCNJ10 KLF10 KLF12 KLHDC7A KLHL20 KLHL23 KLHL42 KMT2A KMT2B LAPTM4A LHX8 LHX9 LILRB3 LIMK1 LMAN2 LRCH1 M6PR MAGI3 MAP3K12 MAP3K14 MAP3K2 MAP3K5 MAP3K8 MAP6D1 MAPK14 MAPRE1 MAPRE3 MARCHF8 MASTL MAT2B MED13 METAP1 MFAP3L MFN2 MGA MIDN MKNK2 MTERF4 MTM1 MTPN MYCN NAA30 NABP1 NAGK NANOS1 NAPEPLD NCOA3 NEDD4L NETO2 NEUROG2 NKAPL NKIRAS1 NOL4 NPAS3 NPAT NPLOC4 NRBP1 NRIP3 NXPH2 OCRL OGFRL1 OLR1 OXR1 P2RX4 PAFAH1B2 PAK5 PBX3 PCDH7 PCDHA10 PDE3B PDIA6 PIP4K2C PKD2 PKNOX1 PLAGL2 PLEKHA3 PNPLA1 POLQ POLR3G PPP1R21 PPP1R3B PPP2R1B PPP3R1 PPP6C PRKX PRR15 PRR16 PSMF1 PTEN PTPN4 PXK RAB10 RAB22A RAB33B RAB8B RABGAP1 RASD1 RASL11B RASSF2 RB1 RB1CC1 RBBP7 RBL2 REPS2 RGL1 RGMA RGMB RHBDD1 RHOC RHOV RNF128 RNF6 RO60 RPS6KA5 RRAGD RRM2 RS1 RSBN1 SAR1B SASH1 SCAMP5 SCN1A SEMA4B SEMA5A SEMA7A SERP1 SERTAD2 SF3B1 SGMS1 SGSM1 SH3BP2 SKOR1 SLC16A12 SLC16A6 SLC17A8 SLC18A2 SLC19A2 SLC22A23 SLC24A2 SLC25A36 SLC30A10 SLC35G1 SLC40A1 SLC49A4 SLC5A10 SLC5A7 SLC67A2 SMAD7 SMC2 SMOC1 SMOC2 SNX16 SNX8 SOBP SOCS7 SORL1 SPOPL SRCIN1 ST6GALNAC3 STAT3 STK11 STX6 STYX SYAP1 TANC1 TBC1D8B TBCEL TBXAS1 TES TGFBR2 THAP2 TIAM2 TIMP2 TMCC3 TMED8 TMEM123 TMEM168 TMEM65 TMUB2 TNFAIP1 TNFRSF21 TOPORS TRIM3 TRIP10 TRPV6 TSG101 TSHZ3 TSR1 TTC9 TUSC2 TXNIP UBE2Q2 UBE3C UBXN2B UEVLD UFD1 UGDH ULK1 UNK USP3 USP46 VLDLR VSX1 WASF1 WEE1 WFS1 XKR8 XRCC4 XRN1 XTBD1 YTHDF3 ZFP91 ZFPM2 ZFYVE26 ZHX2 ZNF148 ZNFX1
Column: pone.0046799.s002.xlsx-miR-20a-Unnamed_0

Genes (175): ABCA1 ACSL4 ANKRD28 AP3S2 ARHGAP1 ARHGAP12 ARHGEF3 ASB3 ATAD2 ATP11C ATXN1L BAMBI BICD2 BRMS1L C1QB CAMK4 CASP12 CAST CCNG1 CCNG2 CCNT2 CD36 CD69 CDK2 CDKN1A CFL2 CHAF1A CHRNA1 CLOCK CNOT4 COL19A1 COL4A2 CRK CROT CSTF2T DCTN4 DDX5 DGKE DMTF1 DNAJA4 DOCK4 DUSP2 E2F1 E2F5 EEA1 EIF4G2 EIF5A2 ELAC1 ELK3 ENPP5 EPAS1 EZH1 F3 FBXO25 FGFR1OP2 FMNL3 FRS2 FURIN GAB1 GAD2 GDA GNPNAT1 GOSR1 GTF2H2 HAS2 HBP1 HELB HIF1A HMGB3 ICOS IKBKB IL6ST JAK1 JPT1 LAPTM4A LHX8 LIMK1 LMAN2 M6PR MAP3K12 MAP3K14 MAP3K5 MAP3K8 MAPK14 MAPRE1 MAPRE3 MASTL MAT2B METAP1 MFN2 MGA MIDN MKNK2 MTPN NANOS1 NCOA3 NEDD4L NETO2 NEUROG2 NKIRAS1 NOL4 OGFRL1 OXR1 P2RX4 PAFAH1B2 PBX3 PCDH7 PKD2 PKNOX1 PLAGL2 PLEKHA3 POLR3G PPP1R3B PPP3R1 PPP6C PRKX PTEN PTPN4 RAB22A RAB33B RABGAP1 RASD1 RASL11B RASSF2 RB1CC1 RBBP7 RBL2 RGMB RHOC RHOV RNF128 RPS6KA5 RRAGD RRM2 SEMA5A SEMA7A SERTAD2 SF3B1 SGSM1 SLC16A6 SLC18A2 SLC40A1 SLC49A4 SMAD7 SMOC1 SMOC2 SOCS7 SORL1 STAT3 STK11 STYX SYAP1 TBXAS1 TES TGFBR2 TIAM2 TIMP2 TNFAIP1 TNFRSF21 TOPORS TSG101 TUSC2 TXNIP UBE3C UFD1 ULK1 USP3 VLDLR WEE1 XRCC4 XRN1 YTHDF3 ZFP91 ZHX2 ZNF148
Column: pone.0046799.s002.xlsx-miR-20a-miR-20a_Targets

Genes (40): ACSL4 BRMS1L CASP12 CCNT2 CD36 CNOT4 DNAJA4 DUSP2 E2F5 EEA1 EIF5A2 ELAC1 ELK3 ENPP5 EZH1 FBXO25 FGFR1OP2 GOSR1 HBP1 IKBKB JAK1 MFN2 MKNK2 NEDD4L P2RX4 PKNOX1 PRKX RAB33B RASL11B RPS6KA5 SLC18A2 SLC40A1 SMAD7 SMOC2 SYAP1 TUSC2 TXNIP ULK1 XRCC4 XRN1
Column: pone.0046799.s002.xlsx-miR-20a-Unnamed_2

Genes (45): ACSL4 CCNG2 CDK2 CNOT4 DNAJA4 DUSP2 E2F5 EEA1 EIF4G2 EIF5A2 ELK3 ENPP5 EZH1 FBXO25 FRS2 HBP1 IKBKB IL6ST JPT1 MAP3K12 MAP3K5 MFN2 MIDN MKNK2 OGFRL1 P2RX4 PKNOX1 PPP6C PRKX RAB22A RAB33B RASL11B RPS6KA5 SEMA5A SEMA7A SLC49A4 SMAD7 SMOC2 STYX SYAP1 TUSC2 TXNIP USP3 XRCC4 ZFP91
Column: pone.0046799.s002.xlsx-miR-20a-Unnamed_3

Genes (27): ACSL4 CNOT4 DNAJA4 DUSP2 E2F5 EEA1 EIF5A2 ELK3 ENPP5 EZH1 FBXO25 HBP1 IKBKB MFN2 MKNK2 P2RX4 PKNOX1 PRKX RAB33B RASL11B RPS6KA5 SMAD7 SMOC2 SYAP1 TUSC2 TXNIP XRCC4
Column: pone.0046799.s002.xlsx-miR-20a-Unnamed_4

Genes (346): ABCA1 ABHD10 ABHD14B ABI2 ABR ACADM ACBD3 ACSL1 ACSL4 ADAM12 ADAMTS7 ADCY1 ADNP ADSS2 AFF1 AFTPH AKAP7 ALDH3A2 ANO1 ANXA7 APPL1 ARC ARFGEF1 ARFIP1 ARHGAP12 ARIH2 ARPP19 ARRDC3 ASB4 ASXL2 ATF2 ATG16L1 ATP2C1 ATP6V1B2 ATXN1 BAMBI BHLHE23 BRWD3 BTAF1 BTBD7 BTF3L4 BTG1 CALM1 CASP12 CAST CBFB CBLN2 CC2D1A CCDC126 CCDC142 CCL11 CCL7 CCM2 CCND2 CCNL1 CDT1 CFL2 CHRNA1 CHST1 CLOCK CLTC CLVS2 CNKSR2 CNOT4 COG8 COMTD1 COQ10B CREBL2 CSMD1 CYB561D1 CYLD DGCR8 DGKE DLX1 DNAJC24 DOCK5 DPYSL5 DSEL E2F8 EBNA1BP2 EDARADD EFR3A EIF4A2 ELK3 ELMOD2 ELOVL5 ENC1 ENPP5 ENTPD5 EPGN F3 FBXO28 FBXO8 FKBP1B FLNC FMR1 FOSL1 FRAS1 GABRB2 GDA GNS GPR156 GRB10 GRK1 GRPEL1 GRSF1 GSC HADHA HBP1 HHIP HIC1 HNRNPD HNRNPUL2 HS3ST5 ID2 ID4 IDI2 IDO2 IFIT3 IGF2R IGFBP3 IGSF3 IMPDH1 INO80 IRAK3 JAZF1 KCNA4 KCNJ2 KIAA1217 KLF10 KLF16 KLHL20 KLHL42 KPNA6 KRT1 LAPTM4A LCLAT1 LDAF1 LEFTY2 LIPA LMAN2 LONRF3 LPP LRP2 LSM12 LTF LYRM2 MAN1C1 MAPRE2 MBD6 MBNL3 MCTP1 MECP2 MED13 MEF2A MELK MEMO1 MID2 MKRN1 MMGT1 MPHOSPH9 MREG MRPL35 MSH5 MSX1 MTMR10 MUL1 MYCL MYCN NAA30 NEK6 NEK9 NEUROD1 NHSL1 NIPA2 NIPAL1 NPEPL1 NR3C2 NRBP1 NSD3 NSG1 NSG2 OPTC PALB2 PATL1 PCDHA10 PDCD10 PDE5A PDIK1L PHF20 PHLDA3 PIGL PIK3R3 PKD2L1 PMEPA1 POLD3 POLR3D POU4F1 PPARA PPP2R5E PRC1 PRPF18 PRSS35 PSAP PSD PSD3 PTEN PTGES3 PTGS2 PTPRG QKI RAB27A RAB33B RABEPK RAF1 RAP1A RAP1B RAP2C REEP3 RFX1 RFX4 RFX5 RGL1 RHOB RHOQ RNF11 RNF111 RNF145 RNF152 RNF167 RNF38 RPS6KA5 RS1 RSU1 RTN1 RUNDC3B RWDD4 S100A11 S1PR1 SCD SCN1B SDC1 SEMA5A SERTAD4 SGCB SGIP1 SGK1 SGPP1 SH3D19 SKIL SLC12A7 SLC14A2 SLC24A3 SLC30A5 SLC31A2 SLC35A5 SLC35F1 SLC39A10 SLC45A3 SLC4A7 SLC52A1 SLC5A3 SLC5A7 SLC6A8 SLC8A1 SLC9A1 SLC9A6 SLMAP SMARCA2 SMOC1 SMOC2 SNAP23 SNAPIN SNIP1 SNX17 SNX7 SOAT2 SOCS3 SOWAHB SOX30 SPDL1 SPHK2 SPIRE1 SPTLC2 ST3GAL5 ST8SIA3 STAM STAT5B STK35 STK38 SUGT1 SULF1 SUZ12 SYNCRIP SYT1 TAB3 TAF4 TAOK1 TAPT1 TBC1D8 TBK1 TFAM TFRC TGIF1 TGM3 THBS1 TIMP2 TIPRL TM4SF4 TMEM177 TMEM65 TNF TNFAIP3 TNKS TNPO2 TNRC6B TOR1AIP2 TOR1B TRAK2 TRIM33 TSHZ3 TSPAN2 TTC14 TUB TVP23B UBE2A UBL3 UBXN2B USP32 VAMP1 VPS29 VPS37A VPS4B VSTM2B WASL WDR44 WEE1 WNT3 WNT7B YIPF5 YTHDF2 ZC3H8 ZDHHC18 ZFP91 ZKSCAN2 ZMYND11
Column: pone.0046799.s002.xlsx-miR-19a-miR-19a_Targets

Genes (174): ABCA1 ABI2 ABR ACADM ACBD3 ACSL1 ACSL4 ADAM12 ADNP AKAP7 ALDH3A2 ANXA7 ARC ARFIP1 ARHGAP12 ARIH2 ARPP19 ARRDC3 ATF2 ATP6V1B2 BTBD7 BTG1 CALM1 CASP12 CAST CBFB CCL11 CCL7 CCM2 CCND2 CCNL1 CFL2 CHRNA1 CLOCK CLTC CNKSR2 CNOT4 COG8 COMTD1 CSMD1 CYLD DGCR8 DGKE DLX1 EBNA1BP2 EIF4A2 ELK3 ELOVL5 ENPP5 ENTPD5 F3 FBXO8 FKBP1B FMR1 FOSL1 FRAS1 GDA GNS GRB10 GRPEL1 GRSF1 GSC HADHA HBP1 HIC1 IFIT3 IGF2R IGFBP3 IMPDH1 KLF16 KPNA6 LAPTM4A LMAN2 LPP LRP2 LTF MAN1C1 MAPRE2 MBNL3 MECP2 MEF2A MELK MKRN1 MRPL35 MSH5 MSX1 NEK6 NPEPL1 NSG1 NSG2 PDCD10 PMEPA1 POLD3 PPARA PPP2R5E PRC1 PSAP PSD PTEN PTGS2 PTPRG QKI RAB27A RAB33B RAF1 RAP1A RAP1B RFX1 RFX5 RHOB RHOQ RNF11 RNF111 RNF38 RPS6KA5 RSU1 S100A11 SCD SCN1B SDC1 SEMA5A SGCB SGPP1 SH3D19 SKIL SLC12A7 SLC30A5 SLC31A2 SLC35A5 SLC39A10 SLC4A7 SLC6A8 SLC8A1 SLC9A1 SLC9A6 SLMAP SMARCA2 SMOC1 SMOC2 SNAP23 SNX17 SNX7 SOCS3 SPHK2 SPIRE1 SPTLC2 STAM STAT5B STK38 SUGT1 SYNCRIP SYT1 TAF4 TBC1D8 TFRC THBS1 TIMP2 TNF TNKS TOR1B TRIM33 TTC14 UBE2A UBL3 USP32 VAMP1 VPS29 VPS4B WASL WEE1 WNT7B YTHDF2 ZFP91 ZMYND11
Column: pone.0046799.s002.xlsx-miR-19a-Unnamed_1

Genes (48): ACSL1 ACSL4 ADAM12 ALDH3A2 BTG1 CASP12 CCL11 CCNL1 CNOT4 CSMD1 ELK3 ENPP5 ENTPD5 FKBP1B GNS GRB10 HBP1 KPNA6 LPP MAPRE2 MELK MSH5 NEK6 NSG1 NSG2 PDCD10 PSAP PTPRG RAB33B RFX1 RFX5 RHOQ RNF38 RPS6KA5 SGCB SH3D19 SLC31A2 SLC9A1 SMOC2 SNX17 SPIRE1 SPTLC2 TAF4 TNKS TRIM33 USP32 VAMP1 VPS29
Column: pone.0046799.s002.xlsx-miR-19a-Unnamed_2

Genes (29): ACSL1 ACSL4 ADAM12 ALDH3A2 BTG1 CCL11 CNOT4 CSMD1 ELK3 FKBP1B MAPRE2 MELK NSG2 PDCD10 PSAP PTPRG RAB33B RFX1 RNF38 RPS6KA5 SEMA5A SH3D19 SLC9A1 SPIRE1 SPTLC2 TAF4 TRIM33 USP32 VAMP1
Column: pone.0046799.s002.xlsx-miR-19a-Unnamed_3

Genes (28): ACSL1 ACSL4 ADAM12 ALDH3A2 BTG1 CCL11 CNOT4 CSMD1 ELK3 FKBP1B MAPRE2 MELK NSG2 PDCD10 PSAP PTPRG RAB33B RFX1 RNF38 RPS6KA5 SH3D19 SLC9A1 SPIRE1 SPTLC2 TAF4 TRIM33 USP32 VAMP1
Column: pone.0046799.s002.xlsx-miR-19a-Unnamed_4

Genes (349): ABCA1 ABCG1 ABHD10 ABHD14B ABI2 ACADM ACBD3 ACSL1 ACSL4 ADAM12 ADAMTS7 ADCY1 ADNP ADSS2 AFF1 AFTPH AKAP7 ALDH3A2 ANO1 ANXA7 APPL1 ARC ARFGEF1 ARFIP1 ARHGAP12 ARIH2 ARPP19 ARRDC3 ASB4 ASXL2 ATF2 ATG16L1 ATP2C1 ATP6V1B2 ATXN1 BAMBI BHLHE23 BRWD3 BTAF1 BTBD7 BTF3L4 BTG1 CALM1 CASP12 CAST CBFB CBLN2 CCDC126 CCDC142 CCL11 CCL7 CCM2 CCND2 CCNL1 CDT1 CFL2 CHRNA1 CHST1 CLOCK CLTC CLVS2 CNKSR2 CNOT4 COG8 COQ10B CREBL2 CSMD1 CYB561D1 CYLD DGCR8 DGKE DLX1 DPYSL5 DSEL E2F8 EBNA1BP2 EDARADD EFR3A EIF4A2 ELK3 ELL2 ELMOD2 ELOVL5 ENC1 ENPP5 ENTPD5 ENTPD7 EPGN EPHB3 F3 FBXO8 FKBP1B FLNC FMR1 FOSL1 FOXJ2 FOXRED2 FRAS1 GABRB2 GDA GNS GRB10 GRK1 GRPEL1 GRSF1 GSC HADHA HBP1 HHIP HIC1 HNRNPD HNRNPUL2 HS3ST5 HSD17B13 ID2 ID4 IFIT3 IGF2R IGFBP3 IGSF3 IMPDH1 INO80 IRAK3 JAZF1 KCNA4 KCNJ2 KCTD5 KIAA1217 KLF10 KLF16 KLHL20 KLHL42 KPNA6 KRT1 LAPTM4A LCLAT1 LDAF1 LEFTY2 LIPA LMAN2 LONRF3 LPP LRAT LRP2 LRRC18 LSM12 LTF LYRM2 MAN1C1 MAPRE2 MBD6 MBNL3 MCTP1 MECP2 MED13 MELK MEMO1 MID2 MKRN1 MMGT1 MPHOSPH9 MREG MRPL35 MSX1 MTMR10 MUL1 MYCL MYCN NAA30 NEK6 NEK9 NEUROD1 NHSL1 NIPA2 NIPAL1 NOSTRIN NPEPL1 NR3C2 NRBP1 NSD3 NSG1 NSG2 OPTC PALB2 PATL1 PCDHA10 PDCD10 PDE5A PDIK1L PHF20 PHLDA3 PIGL PIK3R3 PKD2L1 PMEPA1 POLD3 POLR3D POU4F1 PPARA PPP2R5E PRC1 PROKR1 PRPF18 PRSS35 PSAP PSD PSD3 PTEN PTGES3 PTGS2 PTPRG QKI RAB27A RAB33B RABEPK RAF1 RAP1A RAP1B RAP2C REEP3 RFX1 RFX4 RFX5 RGL1 RHEBL1 RHOB RNF11 RNF111 RNF145 RNF152 RNF167 RNF19A RNF38 RS1 RSU1 RTN1 RUNDC3B RWDD4 S100A11 S1PR1 SCD SCN1B SDC1 SEMA5A SERPINB13 SERTAD4 SGCB SGIP1 SGK1 SGPP1 SH3D19 SKIL SLC12A7 SLC14A2 SLC24A3 SLC30A5 SLC31A2 SLC35A5 SLC35F1 SLC39A10 SLC45A3 SLC4A7 SLC52A1 SLC5A3 SLC5A7 SLC6A2 SLC6A8 SLC8A1 SLC9A1 SLC9A6 SLMAP SMARCA2 SMOC1 SMOC2 SNAP23 SNAPIN SNIP1 SNX17 SNX7 SOAT2 SOWAHB SOX30 SPDL1 SPHK2 SPIRE1 SPRY4 SPTLC2 ST3GAL5 ST8SIA3 STAM STAT5B STK35 STK38 SUGT1 SULF1 SUZ12 SYNCRIP SYT1 TAB3 TAF4 TAL1 TAOK1 TAPT1 TBC1D8 TBK1 TFAM TGIF1 TGM3 TIMP2 TIPRL TM4SF4 TMEM177 TMEM65 TNF TNFAIP3 TNKS TNPO2 TNRC6B TOR1AIP2 TOR1B TRAK2 TRIM33 TSHZ3 TSPAN2 TTC14 TUB UBE2A UBE2K UBL3 UBXN2B UGCG USP32 VPS29 VPS37A VPS4B VSTM2B WASL WDR44 WDR48 WEE1 WNT3 WNT7B YIPF5 YTHDF2 ZC3H8 ZDHHC18 ZFP91 ZKSCAN2 ZMYND11
Column: pone.0046799.s002.xlsx-miR-19b-miR-19b_Targets

Genes (175): ABCA1 ABCG1 ABI2 ACADM ACBD3 ACSL1 ACSL4 ADAM12 ADNP AKAP7 ALDH3A2 ANXA7 ARC ARFIP1 ARHGAP12 ARIH2 ARPP19 ARRDC3 ATF2 ATP6V1B2 BAMBI BTBD7 BTG1 CALM1 CASP12 CAST CBFB CCL11 CCL7 CCM2 CCND2 CCNL1 CFL2 CHRNA1 CLOCK CLTC CNKSR2 CNOT4 COG8 CSMD1 CYLD DGCR8 DGKE DLX1 EBNA1BP2 EIF4A2 ELK3 ELL2 ELOVL5 ENPP5 ENTPD5 ENTPD7 F3 FBXO8 FKBP1B FMR1 FOSL1 FOXJ2 FRAS1 GDA GNS GRB10 GRPEL1 GRSF1 GSC HADHA HBP1 HIC1 IFIT3 IGF2R IGFBP3 IMPDH1 KCTD5 KLF16 KPNA6 LAPTM4A LMAN2 LPP LRAT LRP2 LTF MAN1C1 MAPRE2 MBNL3 MECP2 MELK MKRN1 MRPL35 MSX1 NEK6 NPEPL1 NSG1 NSG2 PDCD10 PMEPA1 POLD3 PPARA PPP2R5E PRC1 PSAP PSD PTEN PTGS2 PTPRG QKI RAB27A RAB33B RAF1 RAP1A RAP1B RFX1 RFX5 RHOB RNF11 RNF111 RNF38 RSU1 S100A11 SCD SCN1B SDC1 SEMA5A SGCB SGPP1 SH3D19 SKIL SLC12A7 SLC30A5 SLC31A2 SLC35A5 SLC39A10 SLC4A7 SLC6A8 SLC8A1 SLC9A1 SLC9A6 SLMAP SMARCA2 SMOC1 SMOC2 SNAP23 SNX17 SNX7 SPHK2 SPIRE1 SPRY4 SPTLC2 STAM STAT5B STK38 SUGT1 SYNCRIP SYT1 TAF4 TAL1 TBC1D8 TIMP2 TNF TNKS TOR1B TRIM33 TTC14 UBE2A UBE2K UBL3 UGCG USP32 VPS29 VPS4B WASL WEE1 WNT7B YTHDF2 ZFP91 ZMYND11
Column: pone.0046799.s002.xlsx-miR-19b-Unnamed_1

Genes (46): ABCG1 ACSL1 ACSL4 ADAM12 ALDH3A2 BTG1 CASP12 CCL11 CCNL1 CNOT4 CSMD1 ELK3 ENPP5 ENTPD5 FKBP1B FOXJ2 GNS GRB10 HBP1 KPNA6 LPP MAPRE2 MELK NEK6 NSG1 NSG2 PDCD10 PSAP PTPRG RAB33B RFX1 RFX5 RNF38 SGCB SH3D19 SLC31A2 SLC9A1 SMOC2 SNX17 SPIRE1 SPTLC2 TAF4 TNKS TRIM33 USP32 VPS29
Column: pone.0046799.s002.xlsx-miR-19b-Unnamed_2

Genes (46): ABCG1 ACSL1 ACSL4 ADAM12 ADNP ALDH3A2 BTG1 CCL11 CCNL1 CNOT4 CSMD1 ELK3 ENPP5 FKBP1B FOXJ2 GNS HBP1 KCTD5 LPP MAPRE2 MELK MSX1 NEK6 NSG1 NSG2 PDCD10 PSAP PTPRG RAB33B RFX1 RNF38 S100A11 SCN1B SDC1 SEMA5A SH3D19 SLC31A2 SLC8A1 SLC9A1 SMOC2 SPIRE1 SPTLC2 TAF4 TRIM33 USP32 ZFP91
Column: pone.0046799.s002.xlsx-miR-19b-Unnamed_3

Genes (37): ABCG1 ACSL1 ACSL4 ADAM12 ALDH3A2 BTG1 CCL11 CCNL1 CNOT4 CSMD1 ELK3 ENPP5 FKBP1B FOXJ2 GNS HBP1 LPP MAPRE2 MELK NEK6 NSG1 NSG2 PDCD10 PSAP PTPRG RAB33B RFX1 RNF38 SH3D19 SLC31A2 SLC9A1 SMOC2 SPIRE1 SPTLC2 TAF4 TRIM33 USP32
Column: pone.0046799.s002.xlsx-miR-19b-Unnamed_4

Genes (118): AAK1 ADCY1 AGPAT3 AKR1D1 ALPL ANK1 ANKRD13C AP2B1 ARL5A ASXL2 ATXN7 BPIFB3 CADPS2 CAMSAP2 CBLN3 CCDC15 CCN2 CDK12 CDK19 CDK20 CIRBP CMTR2 CRKL CTPS2 CYP27A1 CYTL1 DGUOK DOCK4 ELAVL1 EPHA7 ERI1 ESR1 ETV6 FGF1 FGF23 FNBP1 GLRB GNG3 GPR37 HIBADH HIF1A HMBOX1 HNRNPD HSF2 IFIT3 IL13RA1 INPP5E IRF2 KCMF1 KDM5B KIF3C KLF6 KLHL20 KPNA6 LIX1 LYPLA1 MAMDC2 MAP3K1 MAP3K3 MBNL1 MFSD8 MIP MRPS17 MYLK NAB1 NACC1 NHLRC3 NKIRAS1 NUP155 OLFML2B ORAI3 PCK1 PDZD2 PEX3 PHF2 PIAS3 PPHLN1 PRDX6 PRND PSD3 PTK6 RABGAP1 REXO2 RPS6KA5 RSU1 RTKN2 SAE1 SCMH1 SDC4 SEMA5A SF3B1 SIM2 SLC12A6 SLC34A2 SLC40A1 SLC8A1 SMAD2 SMAP2 SNTG1 SON STAR STARD4 TBC1D23 TCAF2 THAP2 THBS1 TMEM167A TMX4 TRAK2 TRAPPC10 TRIB2 TSHZ3 TWSG1 UBE2G1 UQCC1 UTP23 WBP2 WDR59
Column: pone.0046799.s002.xlsx-miR-18-miR-18a_Targets

Genes (64): AGPAT3 ANK1 ANKRD13C AP2B1 CADPS2 CCN2 CDK20 CIRBP CTPS2 CYP27A1 DGUOK DOCK4 ELAVL1 ESR1 ETV6 FGF1 FNBP1 GNG3 HIBADH HIF1A HSF2 IFIT3 IL13RA1 INPP5E IRF2 KCMF1 KDM5B KPNA6 LIX1 LYPLA1 MAP3K1 MAP3K3 MBNL1 MRPS17 MYLK NAB1 NKIRAS1 NUP155 PCK1 PEX3 PHF2 PIAS3 PRDX6 PRND RABGAP1 RPS6KA5 RSU1 SCMH1 SDC4 SEMA5A SF3B1 SLC12A6 SLC34A2 SLC40A1 SLC8A1 SMAD2 SON STAR STARD4 THBS1 TRIB2 TWSG1 UBE2G1 WBP2
Column: pone.0046799.s002.xlsx-miR-18-Unnamed_1

Genes (9): IL13RA1 INPP5E NAB1 PRDX6 SCMH1 SF3B1 SMAD2 THBS1 TRIB2
Column: pone.0046799.s002.xlsx-miR-18-Unnamed_2

Genes (12): DGUOK IL13RA1 KCMF1 KDM5B LYPLA1 NAB1 PRDX6 RSU1 SCMH1 SF3B1 THBS1 TRIB2
Column: pone.0046799.s002.xlsx-miR-18-Unnamed_3

Genes (190): AARS1 ABHD13 ACBD3 ADAM23 ADGRV1 ADM ANKRD24 ANKRD44 ARMC1 ARRDC3 ATP8B1 ATRX ATXN3 AZI2 B3GALT2 BAG3 BCL11B BRAF BSDC1 BTG2 C3AR1 CAMK2N1 CCNC CCNJL CD69 CDKN1C CEP41 CHKA CHST7 COG3 COL11A1 COL1A2 COL27A1 CPEB3 DCBLD1 DDX3Y DKK3 DNAJB9 DNAJC5 DOCK5 DOCK8 DOCK9 DPP10 DSC2 DUSP10 DYNLT3 EDEM1 ELK4 ERGIC2 EVI5 FANCM FHL2 FMR1 FNBP4 FNDC3B FNIP1 FOSL2 FST FYCO1 GATA2 GCA GFPT1 GLA GOLGA4 GPBP1L1 GPR180 GRHL1 GRIA3 GRP GSTA2 HAND1 HAS2 HERC2 HERPUD2 HHIP HNF1B HOXB8 IBSP IKZF1 ISCA1 ITGA5 ITGA6 KAT2B KIF5B KIFAP3 KLF2 KLHL14 KNTC1 LATS2 LEPROT LHFPL2 LONRF3 LRCH1 LZTS2 MAN2A1 MAP2K4 MFHAS1 MIS12 MMD MRPL57 MYO10 MYO1B NECAP1 NEFM NKX2-3 NOX4 NPTX1 NSMAF NSMF PAFAH1B1 PANX3 PCDH9 PCMTD1 PCOLCE2 PDE10A PDE4DIP PDGFD PDS5B PDZD2 PER2 PLEKHM1 POF1B POLK PPP1R37 PRDM13 PRKAR1A PSD4 PTEN PTGER4 PTPRE PTPRK PTPRO RAB9B RABGAP1L RAD21 RBPMS2 REV3L RFX1 RGS17 RHPN2 RIGI RNF38 RSBN1 S1PR1 SCN3B SDR9C7 SETD5 SFMBT2 SGCG SGPP1 SLC12A5 SLC25A32 SLC25A36 SLC32A1 SMAD6 SMAD7 SMN1 SNAP29 SNAPC1 SNN SNX18 SOCS5 SOX11 SPRYD4 SRPRA STK39 STX17 SUN1 SYPL1 TACC2 TAGAP TCF21 TENT4A TGIF1 THEM4 TOB1 TRAF3 TTC39B UBASH3B UBE2Z UGP2 USP28 USP9X VPS54 WASL WRNIP1 XRN1 YIPF4 ZFC3H1 ZIK1
Column: pone.0046799.s002.xlsx-miR-92a-miR-92a_Targets

Genes (99): AARS1 ACBD3 ADM ARRDC3 ATRX AZI2 BAG3 BCL11B BRAF BTG2 C3AR1 CCNC CD69 CDKN1C CEP41 CHKA CHST7 COG3 COL11A1 COL1A2 CPEB3 DCBLD1 DKK3 DNAJB9 DNAJC5 DOCK8 DSC2 DUSP10 EDEM1 EVI5 FHL2 FMR1 FNBP4 FOSL2 GATA2 GFPT1 GLA GOLGA4 GRIA3 GRP GSTA2 HAND1 HAS2 HERC2 ITGA5 ITGA6 KIF5B KIFAP3 KNTC1 LATS2 LZTS2 MAN2A1 MAP2K4 MFHAS1 MMD MRPL57 MYO10 MYO1B NSMAF NSMF PAFAH1B1 PCDH9 PCOLCE2 PER2 PLEKHM1 PRKAR1A PTEN PTGER4 PTPRE PTPRK RAD21 REV3L RFX1 RGS17 RHPN2 RIGI RNF38 SGPP1 SMAD7 SNAP29 SNAPC1 SOCS5 SOX11 SRPRA SUN1 SYPL1 TAGAP TCF21 TENT4A TRAF3 UBE2Z UGP2 USP28 USP9X VPS54 WASL WRNIP1 XRN1 ZIK1
Column: pone.0046799.s002.xlsx-miR-92a-Unnamed_1

Genes (14): DNAJC5 FMR1 GATA2 HAND1 ITGA5 LATS2 PAFAH1B1 PTPRE RAD21 RHPN2 SNAP29 SNAPC1 TRAF3 VPS54
Column: pone.0046799.s002.xlsx-miR-92a-Unnamed_2

Genes (21): ADM CD69 DNAJC5 EDEM1 FMR1 FNBP4 GATA2 GLA HAND1 ITGA5 KIF5B PTPRE RAD21 RHPN2 SNAP29 SNAPC1 SOCS5 SYPL1 TCF21 TRAF3 VPS54
Column: pone.0046799.s002.xlsx-miR-92a-Unnamed_3

Genes (116): AACS ACTR3 AFF4 AKTIP ANKRD46 ANO6 ASH1L ATMIN ATP11C BAZ2B BCL6B BEX4 BTBD3 CAB39 CDCA7 CDKN2D CENPU CHN1 CLOCK COL4A4 COTL1 CPEB3 DACH1 DAPK1 DNAJC18 DNAJC27 DOCK4 DPYS DYNLT4 EDAR EFHD1 EGLN3 ELAVL2 ELOVL7 EMC4 EN1 ERG ETNPPL FBLN7 FBXW11 FGF5 FIGN FKBP14 FLI1 FRMD6 GDF6 GOPC HERPUD1 HP1BP3 IGF2BP3 ITPK1 KLK7 LEF1 LIPG LYPLA1 MAPKBP1 MMD MME MRPS27 MYC NABP1 NT5M ONECUT2 PARG PECAM1 PELI2 PLOD2 PMP22 PPARGC1A PRKG2 PSD2 PSEN1 PTPN21 PUM1 RAC1 RASGRP1 RAVER1 RER1 RFT1 RTKN2 RTL6 SAMD4B SETD5 SLC16A2 SLC38A9 SLC43A2 SLCO2A1 SPRN SRXN1 STK39 SURF4 SYNGR2 TBC1D23 TBCC TBX19 TENM2 TIMP2 TLR4 TMEM209 TMEM26 TMEM51 TNFSF11 TSEN15 TUBE1 ULK2 WASF1 WIF1 WNT7B WWTR1 YBX1 YTHDF2 YWHAZ ZFAND3 ZFHX3 ZIC3 ZZZ3
Column: pone.0046799.s002.xlsx-miR-451-miR-451_Targets

Genes (54): AACS ACTR3 ASH1L ATP11C CAB39 CDCA7 CDKN2D CENPU CHN1 CLOCK COTL1 CPEB3 DACH1 DAPK1 DOCK4 DPYS EFHD1 ELAVL2 FLI1 GOPC HERPUD1 HP1BP3 IGF2BP3 ITPK1 LEF1 LYPLA1 MAPKBP1 MMD MME MRPS27 MYC NT5M PARG PELI2 PMP22 PRKG2 PSEN1 PTPN21 PUM1 RAC1 RASGRP1 SLC16A2 SLCO2A1 SYNGR2 TBX19 TIMP2 TLR4 TNFSF11 TUBE1 ULK2 WNT7B YTHDF2 YWHAZ ZZZ3
Column: pone.0046799.s002.xlsx-miR-451-Unnamed_1

Genes (8): CDCA7 CENPU CLOCK FLI1 HERPUD1 MYC TNFSF11 YTHDF2
Column: pone.0046799.s002.xlsx-miR-451-Unnamed_2; pone.0046799.s002.xlsx-Gene_List_profile-Unnamed_2

Genes (10): AACS ACTR3 CDCA7 CLOCK FLI1 HERPUD1 LYPLA1 MAPKBP1 MYC TNFSF11
Column: pone.0046799.s002.xlsx-miR-451-Unnamed_3

Genes (22): ACSL4 DNAJA4 DUSP2 E2F5 EEA1 EIF5A2 ELK3 ENPP5 EZH1 FBXO25 HBP1 IKBKB MKNK2 P2RX4 RASL11B RPS6KA5 SMAD7 SMOC2 SYAP1 TUSC2 TXNIP XRCC4
Column: pone.0046799.s002.xlsx-Gene_List_profile-Unnamed_0

Genes (26): ACSL1 ACSL4 ADAM12 ALDH3A2 BTG1 CCL11 CNOT4 CSMD1 ELK3 FKBP1B MAPRE2 MELK NSG2 PDCD10 PSAP PTPRG RAB33B RFX1 RNF38 SH3D19 SLC9A1 SPIRE1 SPTLC2 TAF4 TRIM33 USP32
Column: pone.0046799.s002.xlsx-Gene_List_profile-Unnamed_1

Paper: PMC3466182
